Paper: PMC7383808
Source: Rummagene, which extracts columns of genes from supplementary tables. Genes are given as human symbols even where the study used another organism, and not in the table's order.

Column: AGE-51-511-s001.xlsx-Sheet1-Gene
Caption: either the cellular response to heat stress and/or fertilization and early embryo development. Table **S1**  Table S1 List of genetic variants segregating within or close to (±5 kb) candidate genes  Click here for additional data file
Genes (19): PEBP1 SRSF5 WHAMM TAOK3 SLC10A1 EPAS1 NOS1 ADAM20 LCP1 PSMG1 MED6 TPT1 LRRC63 BRWD1 AP3B2 BMP5 FSD2 EXD2 HCRTR2
